Paper: PMC3736149
Source: Rummagene, which extracts columns of genes from supplementary tables. Genes are given as human symbols even where the study used another organism, and not in the table's order.

Column: wrna0004-0437.nxml--Factor
Caption: associated factors, the cytoplasmic polyadenylation element (CPE), has so far been studied in detail. **Table 1**  Summary of Potential Specificity Factors for Cytoplasmic Polyadenylation with Human Orthologs. For Further Details, See TextCPEB1CPEB4MSI1ZAR2PCBP2ELAVL1PUM2BICC1DAZLRBFOX2FMRP
Genes (11): BICC1, CPEB1, CPEB4, DAZL, ELAVL1, FMR1, MSI1, PCBP2, PUM2, RBFOX2, ZAR1L
